Paper: PMC6415732
Gene lists read by software from the paper's tables and supplementary files (Rummagene). Names were converted to human gene symbols, whatever the organism studied; row order is not kept.

Column: dddt-13-825.nxml--Gene_protein
Caption: the cytoplasm upon DNA damage and in this way prevent mitochondrial-dependent induction of apoptosis. **Table 4**  Potential therapeutic targets in CML stem cells depending on deregulated cellular mechanisms responsible for the development and progression of the diseaseABL1MTSS1PRMT5SIRT1EZH2HDM2 (MDM-2)BCL2Aurora kinase (isoforms A, B, and C)EVI1JAK2β-cateninSMO
Genes (7): BCL2, EZH2, JAK2, MECOM, PRMT5, SIRT1, SMO
